Paper: PMC10063672
Source: Rummagene, which extracts columns of genes from supplementary tables. Genes are given as human symbols even where the study used another organism, and not in the table's order.

Column: 41467_2023_37496_MOESM8_ESM.xlsx-Sup_Fig_s16-Unnamed_10
Genes (7): ATG16L1 VAMP8 SNAP29 ATG5 CHMP4B PIK3R4 GAPDH
